Paper: PMC3033424
Source: Rummagene, which extracts columns of genes from supplementary tables. Genes are given as human symbols even where the study used another organism, and not in the table's order.

Column: pone.0016841.s001.doc-0-Target_gene
Caption: PCR was performed with AccuPrime-Taq (Invitrogen, Carlsbad, CA) using the sets of specific primers (**Table S1**)  Cloning primer list for 3′-UTR region of target genes.(DOC)  Click here for additional data file
Genes (12): BACH1, CDC73, FBXO11, FOS, HBP1, IKBKE, IL13, JARID2, MYB, PAPOLA, PICALM, UBQLN1
